Gene lists read by software from the paper's tables and supplementary files (Rummagene). Names were converted to human gene symbols, whatever the organism studied; row order is not kept.

Genes (32): ANKRD11 AP4M1 AP4S1 ARID2 CHD2 CNTNAP2 COL4A1 COL4A2 DEAF1 DNMT3A GABRA1 GAMT GNAO1 KCNA2 KCNQ2 KCNT1 KDM3B MECP2 NEXMIF PAFAH1B1 PCDH19 PTEN PURA SATB1 SCN1A SCN2A SCN8A SETD1B SETD5 SMS SOX2 UBE3A
Column: fcaf028_supplementary_data.pdf-0-Gene

Genes (5): ATP1A2 CAMK2A DNM1 SLC6A1 STXBP1
Column: fcaf028_supplementary_data.pdf-1-KIF1A

Genes (9): AP4M1 COL4A1 COL4A2 GAMT KDM6A KIF1A PTEN SMS SOX2
Column: fcaf028_supplementary_data.pdf-4-ANKRD11

Paper: PMC11775618
